Paper: PMC5597216
Source: Rummagene, which extracts columns of genes from supplementary tables. Genes are given as human symbols even where the study used another organism, and not in the table's order.

Column: pone.0184612.s006.docx-0-Gene_Symbol
Caption: Although microarray analysis did not identify them as DEGs (**S3 Table**)  List of selected genes involved in prolactin or POMC/ACTH expression expressed by pituitaries collected from steers grazing high- (HE, n = 8) or low- (LE, n = 8) endophyte-infected forages.(DOCX)  Click here for additional data file
Genes (15): PRLR, NR3C1, POMC, DRD2, PCSK1, PRL, NEUROD1, TBX19, GH1, POU1F1, VIP, CRHR2, GAL, TSHB, CRHR1

Column: pone.0184612.s004.docx-0-Supplemental_Table_1_Primer_sets_used_for_quantitative_real-time_RT-PCR_analysis_of_the_selected_differentially_expressed_genes_and_reference_genes_5
Caption: Primer sets for genes selected for real-time reverse transcription (RT) PCR analysis (**S1 Table**)  Primer sets used for quantitative real-time RT-PCR analysis of the selected differentially expressed genes and reference genes.(DOCX)  Click here for additional data file
Genes (15): POU1F1, POMC, DRD2, CRHR2, CRHR1, VIP, TSHB, UBC, TBX19, GH1, NR3C1, GAL, PPIA, ACTB, PRL
